Gene lists read by software from the paper's tables and supplementary files (Rummagene). Names were converted to human gene symbols, whatever the organism studied; row order is not kept.

Genes (1036): AAK1, AATF, ABCE1, ABL1, ABL2, ACAD10, ACIN1, ACLY, ACTG1, ACTN4, ACTR2, ACVR1, ACVR1B, ACVR2B, ADK, AHCY, AHCYL1, AHSA1, AKAP8L, ALDOA, ANP32A, ANP32B, ANXA2, ANXA6, AP3B1, APOBEC3C, AQR, ARG1, ARGLU1, ARK2N, ARPC2, ASH2L, ATAD3A, ATP2A2, ATP5F1A, ATP5F1B, ATP5F1C, ATP5MF, ATP5MG, ATP5MJ, ATP5PO, ATRX, AURKA, AURKB, AURKC, AZI2, BAHD1, BANF1, BAZ1B, BAZ2A, BCLAF1, BLK, BLMH, BMP2K, BMPR1A, BMPR2, BMS1, BOP1, BRAF, BRD2, BRD3, BRD4, BRIX1, BRSK1, BRSK2, BTF3, BUB1, BYSL, C11orf98, C1QBP, C2CD5, CAB39, CABLES2, CACYBP, CAD, CALCOCO2, CALR, CAMK1D, CAMK2D, CAMK2G, CAMKK1, CAMKK2, CAND1, CANX, CAP1, CAPZA1, CAPZB, CBX1, CBX2, CCDC106, CCNA2, CCNB1, CCNB2, CCNC, CCNE2, CCNH, CCNI, CCNK, CCNL1, CCNL2, CCNQ, CCNT1, CCNT2, CCT2, CCT3, CCT4, CCT5, CCT6A, CCT7, CCT8, CD4, CDC40, CDC42, CDC42BPA, CDC5L, CDC73, CDCA8, CDK1, CDK10, CDK11B, CDK12, CDK13, CDK16, CDK17, CDK18, CDK2, CDK5, CDK6, CDK7, CDK8, CDK9, CDKL5, CDSN, CENPB, CEP78, CHAMP1, CHD1, CHD2, CHD4, CHD8, CHEK1, CHEK2, CHMP2A, CHUK, CILK1, CIT, CKS2, CLIC1, CLK1, CLK2, CLK3, CLK4, CLPB, CLTC, CMSS1, COPB1, COQ8A, CORO1A, COXFA4, CRNKL1, CS, CSE1L, CSK, CSNK1A1, CSNK1D, CSNK1E, CSNK1G1, CSNK2A1, CSNK2A2, CSNK2B, CTCF, CTDSPL2, CTNNBL1, CTR9, CTSG, CWC22, DAP3, DARS1, DAXX, DCAF7, DCD, DCK, DCTPP1, DDB1, DDOST, DDR1, DDX10, DDX17, DDX18, DDX21, DDX24, DDX39B, DDX3X, DDX41, DDX5, DDX50, DDX54, DDX6, DEK, DHCR24, DHRS4, DHX15, DHX29, DHX30, DHX8, DHX9, DIAPH1, DIMT1, DKC1, DLD, DNAJA1, DNAJA2, DNAJB6, DNAJC9, DNMT3A, DNMT3B, DOCK2, DPM1, DSC1, DSG1, DSP, DYNC1H1, DYRK1A, DYRK1B, DYRK2, EBNA1BP2, ECH1, EED, EEF1A1, EEF1B2, EEF1D, EEF1G, EEF2, EFCAB14, EFTUD2, EHMT1, EHMT2, EIF1AX, EIF2AK1, EIF2AK4, EIF3A, EIF3B, EIF3C, EIF3D, EIF3E, EIF3F, EIF3H, EIF3I, EIF3J, EIF3K, EIF3L, EIF3M, EIF4A1, EIF4A3, EIF5B, EIF6, ENO1, EPHA3, EPHB2, EPHB6, EPRS1, ERGIC1, ERH, ERI1, ERN1, ESYT2, EWSR1, EZR, FABP5, FAM117B, FAM120A, FAM133B, FASN, FAU, FBL, FECH, FER, FGFR1, FGR, FIBP, FIG4, FKBP4, FLG, FLG2, FLNA, FN3KRP, FYN, G3BP1, G6PD, GAK, GANAB, GAPDH, GAR1, GART, GCDH, GLCCI1, GLIPR2, GLRX3, GLUD1, GLUL, GNA11, GNAI2, GNAQ, GNB1, GNL1, GNL3, GPATCH2, GPATCH8, GPI, GRAMD1A, GRK2, GRK3, GRWD1, GSDMA, GSK3A, GSK3B, GSKIP, GSPT1, GSTO1, GSTP1, GTF2I, GTF3A, GTPBP4, H1-10, H1-2, H1-3, H1-4, H1-5, H2AC21, H2AX, H2AZ1, H2BC17, H2BC21, HADHA, HADHB, HAGH, HASPIN, HBB, HBG2, HDAC1, HDAC10, HDAC2, HDAC6, HDGFL2, HEATR1, HERC5, HEXIM1, HIPK1, HIPK2, HIPK3, HIRIP3, HMG20A, HMGB1, HMGB2, HNRNPA2B1, HNRNPC, HNRNPD, HNRNPDL, HNRNPF, HNRNPH1, HNRNPK, HNRNPM, HNRNPR, HNRNPU, HNRNPUL1, HNRNPUL2, HP1BP3, HSD17B11, HSD17B12, HSD17B4, HSP90AA1, HSP90AB1, HSP90B1, HSPA1A, HSPA4, HSPA5, HSPA8, HSPA9, HSPD1, HSPE1, HSPH1, HTATSF1, HYOU1, IARS1, IDH2, IDH3B, IFI16, IGF1R, IKBKB, IKBKE, ILF2, ILF3, ILK, IMPDH2, INCENP, ING5, INSR, IPMK, IPO5, IRAK1, IRAK4, ISG15, ISOC1, ISOC2, ITK, IWS1, JADE1, JAK1, JAK2, JAK3, JMJD6, JUP, KARS1, KAT7, KHSRP, KMT2A, KRI1, KRR1, KRT1, KRT10, KRT14, KRT17, KRT2, KRT5, KRT77, KRT78, KRT80, KRT9, LARP1, LARP7, LAS1L, LATS1, LCK, LDHA, LDHB, LEO1, LGALS3BP, LIMK1, LIMK2, LIMS1, LLPH, LMNB1, LMNB2, LOC102724594, LRRC59, LTV1, LUC7L, LUC7L2, LUC7L3, LYAR, LYN, MACROH2A1, MAGED2, MAGOHB, MAP2K1, MAP2K2, MAP2K3, MAP2K4, MAP2K5, MAP2K6, MAP3K1, MAP3K11, MAP3K12, MAP3K2, MAP3K20, MAP3K21, MAP3K3, MAP3K4, MAP3K5, MAP3K7, MAP3K9, MAP4K1, MAP4K2, MAP4K3, MAP4K4, MAP4K5, MAPK1, MAPK11, MAPK14, MAPK3, MAPK6, MAPK7, MAPK8, MAPK9, MAPKAPK3, MAPKAPK5, MARK2, MARK3, MARK4, MAST1, MAST3, MAST4, MASTL, MATR3, MBD1, MCM2, MCM3, MCM4, MCM5, MCM6, MCM7, MDH2, MELK, MEPCE, MERTK, MGA, MIER3, MINK1, MKNK1, MKNK2, MOB1B, MOB2, MOV10, MPC2, MRPL1, MRPL11, MRPL13, MRPL22, MRPL24, MRPL27, MRPL28, MRPL38, MRPL39, MRPL45, MRPL47, MRPL51, MRPL9, MRPS10, MRPS11, MRPS12, MRPS14, MRPS15, MRPS16, MRPS17, MRPS18B, MRPS2, MRPS21, MRPS22, MRPS23, MRPS24, MRPS25, MRPS26, MRPS27, MRPS28, MRPS31, MRPS33, MRPS34, MRPS35, MRPS5, MRPS6, MRPS7, MRPS9, MRTO4, MSN, MTA2, MTHFD1, MTREX, MYH9, MYL12B, MYO1G, NAA15, NACA, NAF1, NAGK, NAP1L1, NAT10, NDUFA6, NEK1, NEK2, NEK3, NEK7, NEK9, NFRKB, NGDN, NHP2, NIFK, NIP7, NKRF, NKTR, NLK, NMD3, NME4, NMRAL1, NOB1, NOL10, NOL6, NOL9, NOLC1, NOM1, NONO, NOP16, NOP2, NOP53, NOP56, NOP58, NPAT, NPM3, NQO1, NQO2, NSUN5, NUCLEOLIN, NUDC, NUDT14, NUP205, NUP210, NUP93, OASL, OCIAD2, OSBPL8, OSGEP, OXSR1, P4HB, PABPC1, PABPN1, PAF1, PAG1, PAICS, PAK2, PAK4, PAK6, PARP1, PARP16, PARP2, PARVG, PCBP1, PCBP2, PCGF3, PCGF5, PCNA, PDIA3, PDIK1L, PDPK1, PDXK, PELP1, PES1, PFDN5, PFKP, PGAM1, PGAM5, PGD, PHB1, PHB2, PHF14, PHF5A, PHGDH, PHIP, PHKG2, PI16, PIKFYVE, PIM2, PIM3, PIP4K2A, PIP4K2B, PIP4K2C, PKM, PKMYT1, PKN1, PKN2, PLK1, PLK4, PNN, PNO1, POLR2A, POLR2B, POLR2C, POLR2H, POP1, PPA1, PPAN, PPIE, PPIG, PPP2R1A, PPP4C, PPP4R2, PPP4R3A, PRDX1, PRDX2, PRKAA1, PRKAB1, PRKAB2, PRKACA, PRKACB, PRKAG1, PRKAG2, PRKAR1A, PRKCA, PRKCB, PRKCD, PRKCH, PRKCQ, PRKD2, PRKD3, PRKDC, PRKG2, PRKX, PRMT1, PRMT5, PRPF19, PRPF40A, PRPF6, PRPF8, PRPS2, PSMA1, PSMA3, PSMA4, PSMA5, PSMA6, PSMA7, PSMB1, PSMB2, PSMB7, PSMC1, PSMC3, PSMC5, PSMD1, PSMD11, PSMD2, PSMD7, PTCD3, PTGES3, PTK2, PTK2B, PTPRC, PUM3, RAB1B, RACK1, RALY, RAN, RANBP1, RAP1B, RASSF2, RBBP4, RBM17, RBM22, RBM25, RBM34, RBM39, RBM8A, RCC2, RCL1, RFC3, RING1, RIOK1, RIOK2, RIPK3, RNF2, RNPS1, RO60, ROCK1, RPL10, RPL10A, RPL11, RPL12, RPL13, RPL13A, RPL14, RPL15, RPL17, RPL18, RPL18A, RPL19, RPL21, RPL22, RPL23, RPL23A, RPL24, RPL26, RPL27, RPL27A, RPL28, RPL29, RPL3, RPL30, RPL31, RPL32, RPL34, RPL35, RPL35A, RPL36, RPL36AL, RPL37, RPL37A, RPL38, RPL4, RPL5, RPL6, RPL7, RPL7A, RPL7L1, RPL8, RPLP0, RPLP1, RPN1, RPN2, RPS10, RPS11, RPS12, RPS13, RPS14, RPS15, RPS15A, RPS16, RPS17, RPS18, RPS19, RPS2, RPS20, RPS21, RPS23, RPS24, RPS25, RPS26, RPS27A, RPS28, RPS29, RPS3, RPS3A, RPS4X, RPS4Y1, RPS5, RPS6, RPS6KA1, RPS6KA3, RPS6KA4, RPS6KA5, RPS6KB1, RPS7, RPS8, RPS9, RPSA, RRP15, RRP7A, RSBN1L, RSF1, RSL1D1, RSU1, RTCB, RTF1, RUVBL1, RUVBL2, S100A7, S100A8, S100A9, SACK1D, SACK1G, SAP18, SAP30BP, SART3, SEC61A2, SERBP1, SERPINB3, SET, SF3A1, SF3A2, SF3A3, SF3B1, SF3B2, SF3B3, SF3B4, SFPQ, SGK3, SIK2, SIK3, SKIC8, SLC25A10, SLC25A3, SLC25A4, SLC25A5, SLC25A6, SLFN11, SLK, SMARCA4, SMARCA5, SMARCC1, SMU1, SNRK, SNRNP200, SNRNP70, SNRPA, SNRPA1, SNRPB, SNRPB2, SNRPD2, SNRPD3, SNRPN, SNX6, SOD1, SON, SP140L, SPEN, SPTAN1, SPTBN1, SRC, SRFBP1, SRP14, SRP72, SRPK2, SRRM1, SRRM2, SRSF1, SRSF10, SRSF2, SRSF3, SRSF4, SRSF5, SRSF6, SSB, SSBP1, SSRP1, ST13, STAU2, STIP1, STK10, STK11, STK16, STK17A, STK17B, STK25, STK3, STK33, STK35, STK38, STK38L, STK39, STK4, STMN1, STRADA, STRAP, SUCLG1, SUGP2, SUN2, SUPT16H, SUPT5H, SUPT6H, SUV39H1, SYK, TAF1A, TAF1B, TAF1C, TAF1D, TALDO1, TAOK1, TAOK2, TAOK3, TBK1, TBKBP1, TBP, TCF20, TCP1, TEC, TECR, TESK1, TESK2, TEX10, TFRC, TGFBR1, TGFBR2, TGM3, THAP12, THRAP3, TIMM50, TKT, TLN1, TMEM109, TMEM33, TNIK, TNK2, TOP1, TP53RK, TPM3, TPM4, TPRKB, TRA2A, TRA2B, TRAPPC5, TRIM26, TRIM28, TRIM41, TSPYL2, TSR1, TTC14, TTK, TUBB, TUBB4A, TUBB4B, TXK, TXN, TXNRD1, TYK2, TYRO3, U2AF2, U2SURP, UBA1, UBR2, UBTF, UCHL5, UHMK1, ULK1, ULK3, UPF1, UTP11, UTP15, UTP4, VAC14, VCP, VDAC1, VIM, WDR1, WDR12, WDR18, WDR44, WDR55, WDR76, WDR77, WEE1, XPC, XPO1, XRCC5, XRCC6, YARS1, YBX1, YBX3, YES1, YTHDC1, YWHAB, YWHAE, YWHAH, YWHAQ, YWHAZ, ZAP70, ZBTB11, ZC3H18, ZNF331, ZNF460, ZNF668, ZRANB2
Column: mmc1.xlsx-Jurkat_lysate_2-gene_name

Genes (1015): AAK1, AATF, ABCE1, ABL1, ABL2, ACAD10, ACIN1, ACLY, ACTC1, ACTG1, ACTN4, ACTR3, ACVR1, ACVR1B, ACVR2B, AFF4, AHCYL1, AHSG, AKAP11, AKAP8L, AKT1, ANP32B, ANXA2, AP2M1, AP3B1, APEH, APOB, APOBEC3C, AQR, ARG1, ARGLU1, ARHGEF2, ARK2N, ASAH1, ATAD3A, ATAD5, ATIC, ATP1A1, ATP2A2, ATP5F1A, ATP5F1B, ATP5F1C, ATP5MF, ATP5MG, ATP5PB, ATP5PO, ATRX, AURKA, AURKB, AURKC, AZGP1, AZI2, BAHD1, BANF1, BAZ1B, BAZ2A, BCLAF1, BLK, BMP2K, BMPR1A, BMPR2, BMS1, BOP1, BPTF, BRAF, BRD1, BRD2, BRD4, BRIX1, BRSK1, BRSK2, BTF3, BUB1, BUD31, BYSL, C11orf98, C1QBP, C2CD5, CAB39, CABLES2, CAD, CALCOCO2, CAMK2D, CAMK2G, CAMK4, CAMKK1, CAMKK2, CAND1, CANX, CAPN1, CAPZA1, CASP14, CAT, CBX2, CBX3, CCDC106, CCNA2, CCNB1, CCNB2, CCNC, CCNE2, CCNH, CCNK, CCNL1, CCNL2, CCNQ, CCNT1, CCNT2, CCT2, CCT3, CCT4, CCT5, CCT6A, CCT7, CCT8, CD4, CDC37, CDC40, CDC42, CDC42BPA, CDC5L, CDC73, CDCA8, CDK1, CDK10, CDK11B, CDK12, CDK13, CDK16, CDK17, CDK18, CDK2, CDK5, CDK6, CDK7, CDK8, CDK9, CDKL5, CENPB, CEP78, CHAMP1, CHD1, CHD2, CHD4, CHD8, CHEK1, CHEK2, CHERP, CHUK, CILK1, CIT, CLIC1, CLK1, CLK2, CLK3, CLK4, CLTC, CMSS1, COPA, COPB1, COQ8A, CORO1A, COX6C, COXFA4, CSDE1, CSE1L, CSK, CSNK1A1, CSNK1D, CSNK1E, CSNK1G1, CSNK2A1, CSNK2A2, CSNK2B, CTCF, CTDSPL2, CTNNBL1, CTR9, CTSG, CUL4A, CWC22, DAP3, DARS1, DAXX, DCAF7, DCD, DCK, DCTPP1, DDB1, DDOST, DDR1, DDX10, DDX17, DDX18, DDX21, DDX24, DDX39B, DDX3X, DDX41, DDX46, DDX5, DDX50, DDX54, DDX6, DDX60L, DEK, DHCR24, DHX15, DHX29, DHX30, DHX8, DHX9, DIAPH1, DIMT1, DKC1, DLD, DNAJA1, DNAJA2, DNAJA3, DNAJC9, DNMT3A, DNMT3B, DOCK2, DPM1, DYNC1H1, DYRK1A, DYRK1B, DYRK2, EBNA1BP2, ECH1, EED, EEF1D, EEF1G, EFCAB14, EFTUD2, EHMT1, EHMT2, EIF1AX, EIF2AK1, EIF2AK4, EIF2B1, EIF2S1, EIF3A, EIF3B, EIF3C, EIF3D, EIF3E, EIF3F, EIF3H, EIF3I, EIF3J, EIF3K, EIF3L, EIF3M, EIF4A3, EIF5B, EIF6, ELAVL1, EPB41, EPB41L2, EPHA3, EPHB2, EPHB6, EPRS1, ERGIC1, ERI1, ERN1, ESYT2, ETFB, EWSR1, EXOC4, EZH2, FAM110C, FAM117B, FAM120A, FAM133B, FANCI, FASN, FASTKD5, FAU, FBL, FECH, FER, FGFR1, FGR, FIBP, FIG4, FKBP4, FLNA, FLNB, FN3KRP, FYB1, FYN, G3BP1, GAK, GANAB, GAR1, GART, GCDH, GLCCI1, GLUD1, GLUL, GNA11, GNAI2, GNAQ, GNB1, GNL3, GPATCH2, GPATCH8, GPI, GRAMD1A, GRK2, GRK3, GRWD1, GSDMA, GSK3A, GSK3B, GSR, GTF2I, GTF3A, GTPBP4, H1-10, H1-3, H1-4, H1-5, H2AC21, H2AX, H2AZ1, H2BC21, HADHA, HADHB, HAGH, HASPIN, HBB, HBG2, HDAC1, HDAC10, HDAC2, HDGFL2, HEATR1, HERC5, HEXIM1, HINT1, HIPK1, HIPK2, HIPK3, HIRIP3, HMG20A, HMGB3, HNRNPA2B1, HNRNPA3, HNRNPC, HNRNPD, HNRNPDL, HNRNPH1, HNRNPK, HNRNPM, HNRNPR, HNRNPU, HNRNPUL1, HNRNPUL2, HP1BP3, HSD17B11, HSD17B12, HSD17B4, HSP90AA1, HSP90AB1, HSP90B1, HSPA1A, HSPA4, HSPA5, HSPA8, HSPA9, HSPB1, HTATSF1, HYOU1, IARS1, IDH3B, IFI16, IGF1R, IKBKB, IKBKE, ILF2, ILF3, ILK, IMPDH2, INCENP, ING5, INSR, IPMK, IPO5, IRAK1, IRAK4, ISG15, ISOC1, ISOC2, ITK, IWS1, JAK1, JAK2, JAK3, JMJD6, KARS1, KAT7, KMT2A, KPNA2, KPNB1, KPRP, KRI1, KRR1, KRT1, KRT10, KRT14, KRT5, KRT6A, KRT77, KRT78, KRT80, KSR1, LAP3, LARP1, LARP7, LARS1, LAS1L, LATS1, LATS2, LCK, LEO1, LIMK1, LIMK2, LIMS1, LMNB1, LMNB2, LOC102724594, LTA4H, LTV1, LUC7L2, LUC7L3, LYAR, LYN, MACROH2A1, MAGED2, MAGOHB, MAP2K1, MAP2K2, MAP2K3, MAP2K4, MAP2K5, MAP2K6, MAP3K1, MAP3K11, MAP3K12, MAP3K2, MAP3K20, MAP3K21, MAP3K3, MAP3K4, MAP3K5, MAP3K7, MAP3K9, MAP4K1, MAP4K2, MAP4K3, MAP4K4, MAP4K5, MAPK1, MAPK11, MAPK14, MAPK3, MAPK6, MAPK7, MAPK8, MAPK9, MAPKAPK3, MAPKAPK5, MARK2, MARK3, MARK4, MAST1, MAST3, MAST4, MASTL, MAT2A, MATR3, MBD1, MCM2, MCM3, MCM4, MCM5, MCM6, MCM7, MEAF6, MELK, MERTK, MIER3, MINK1, MKNK1, MKNK2, MOB1B, MOB2, MOV10, MPC2, MRPL1, MRPL11, MRPL13, MRPL17, MRPL19, MRPL22, MRPL24, MRPL27, MRPL3, MRPL32, MRPL37, MRPL38, MRPL39, MRPL4, MRPL44, MRPL45, MRPL47, MRPL51, MRPL58, MRPL9, MRPS10, MRPS11, MRPS12, MRPS14, MRPS15, MRPS16, MRPS17, MRPS18B, MRPS2, MRPS21, MRPS22, MRPS23, MRPS24, MRPS25, MRPS26, MRPS27, MRPS28, MRPS31, MRPS33, MRPS34, MRPS35, MRPS5, MRPS6, MRPS7, MRPS9, MRTO4, MTREX, MYH10, MYH9, MYO1G, NAA10, NAA15, NACA, NAF1, NAGK, NAP1L1, NASP, NAT10, NDUFA6, NEK1, NEK2, NEK7, NEK9, NGDN, NHP2, NIFK, NIP7, NKRF, NLK, NMD3, NME4, NMRAL1, NOB1, NOL10, NOL6, NOL9, NOLC1, NOM1, NOP10, NOP2, NOP56, NOP58, NPAT, NPM3, NQO1, NQO2, NUCLEOLIN, NUMA1, NUP205, NUP210, NUP93, OASL, OCIAD2, OSBPL8, OSGEP, OXSR1, PA2G4, PAF1, PAICS, PAK4, PARK7, PARP1, PARP14, PARP16, PARP2, PARVG, PCBP1, PCBP2, PCGF3, PCGF5, PCID2, PDE7A, PDIA4, PDIA6, PDIK1L, PDPK1, PDXK, PELP1, PES1, PFDN5, PFKP, PGAM1, PGAM5, PHB1, PHB2, PHF14, PHF5A, PHGDH, PHIP, PHKG2, PIKFYVE, PIM2, PIM3, PIP4K2A, PIP4K2B, PIP4K2C, PKMYT1, PKN1, PKN2, PLK1, PLK4, PNN, PNO1, POLR2A, POLR2B, POLR2C, POLR2H, POLR2L, POP1, PPAN, PPIE, PPIG, PPP2CA, PPP2R1A, PPP4C, PPP4R2, PPP4R3A, PPP6C, PPT1, PRKAA1, PRKAB1, PRKAB2, PRKACA, PRKACB, PRKAG1, PRKAG2, PRKAR1A, PRKCA, PRKCB, PRKCD, PRKCH, PRKCQ, PRKD2, PRKD3, PRKDC, PRKG2, PRKRA, PRKX, PRMT1, PRMT5, PRPF19, PRPF4, PRPF40A, PRPF6, PRPF8, PSIP1, PSMA3, PSMA4, PSMB1, PSMB7, PSMC1, PSMC2, PSMC3, PSMC5, PSMD1, PSMD11, PSMD14, PSMD7, PSME1, PTCD3, PTGES3, PTK2, PTK2B, PTPRC, PUM3, PWP1, RAB1B, RACK1, RAF1, RALY, RAN, RAP1B, RASSF2, RBBP4, RBBP6, RBM22, RBM25, RBM39, RBM8A, RBMX, RCC2, RCL1, RFC3, RING1, RIOK1, RIOK2, RIPK3, RNPS1, RO60, ROCK1, RPL10, RPL10A, RPL11, RPL12, RPL13, RPL13A, RPL14, RPL15, RPL17, RPL18, RPL18A, RPL19, RPL21, RPL22, RPL23, RPL23A, RPL24, RPL27, RPL27A, RPL28, RPL29, RPL3, RPL30, RPL31, RPL32, RPL34, RPL35, RPL35A, RPL36, RPL36AL, RPL37, RPL37A, RPL38, RPL4, RPL5, RPL6, RPL7, RPL7A, RPL7L1, RPL8, RPLP0, RPLP1, RPLP2, RPN1, RPN2, RPS10, RPS11, RPS12, RPS13, RPS14, RPS15, RPS15A, RPS16, RPS17, RPS18, RPS19, RPS2, RPS20, RPS21, RPS23, RPS24, RPS25, RPS26, RPS27A, RPS28, RPS3, RPS3A, RPS4X, RPS4Y1, RPS5, RPS6, RPS6KA1, RPS6KA3, RPS6KA4, RPS6KA5, RPS6KB1, RPS7, RPS8, RPS9, RPSA, RRP15, RRP7A, RSBN1L, RSF1, RSL1D1, RSU1, RTF1, RUVBL1, RUVBL2, S100A8, SACK1D, SACK1G, SAP18, SAP30BP, SART3, SEPTIN9, SERBP1, SERPINB12, SERPINB3, SET, SF3A1, SF3A2, SF3A3, SF3B1, SF3B2, SF3B3, SF3B4, SF3B6, SGK3, SHMT2, SIK2, SIK3, SIN3A, SKIC8, SLC25A10, SLC25A11, SLC25A3, SLC25A4, SLC25A5, SLFN11, SLK, SMARCA4, SMARCA5, SMARCC2, SMC2, SMU1, SNRK, SNRNP200, SNRNP40, SNRNP70, SNRPB, SNRPB2, SNRPD2, SNRPD3, SNRPE, SNRPG, SNU13, SNW1, SNX6, SOAT1, SON, SP140L, SPTAN1, SPTBN1, SRC, SRFBP1, SRM, SRP14, SRP72, SRP9, SRPK2, SRRM1, SRRM2, SRSF1, SRSF2, SRSF3, SRSF4, SRSF5, SRSF6, SRSF7, SSB, SSBP1, SSRP1, ST13, STAU2, STK10, STK11, STK16, STK17A, STK17B, STK26, STK33, STK35, STK38, STK38L, STK39, STK4, STOML2, STRADA, STRAP, SUGP2, SUN2, SUPT16H, SUPT5H, SUPT6H, SUV39H1, SYK, SYNCRIP, TAF1A, TAF1B, TAF1C, TAF1D, TAOK1, TAOK2, TAOK3, TBK1, TBKBP1, TBP, TCF20, TCP1, TEC, TECR, TENT4B, TESK1, TESK2, TEX10, TFRC, TGFBR1, TGFBR2, THAP12, THRAP3, TIMM50, TMEM33, TNIK, TNK2, TNPO1, TOMM5, TONSL, TOP1, TP53RK, TPRKB, TRA2A, TRA2B, TRIM26, TRIM28, TRIM41, TSPYL2, TSR1, TTC14, TTK, TUBB, TWNK, TXK, TXNRD1, TYK2, U2AF2, U2SURP, UBE2M, UBE2N, UBTF, UCHL5, UHMK1, ULK1, ULK3, UPF1, UTP11, VAC14, VAT1, VBP1, VCP, VDAC1, VIM, WDR12, WDR18, WDR44, WDR5, WDR55, WDR75, WDR76, WDR77, WEE1, XAB2, XPC, XPO1, XPOT, XRCC5, YBX1, YBX3, YES1, YTHDC1, YWHAB, YWHAE, YWHAG, YWHAH, YWHAQ, YWHAZ, ZAP70, ZBTB11, ZC3H18, ZNF331, ZNF460, ZNF622, ZRANB2
Column: mmc1.xlsx-Jurkat_lysate_3-gene_name

Paper: PMC12076712 (part 3 of 13)
